Source: Rummagene, which extracts columns of genes from supplementary tables. Genes are given as human symbols even where the study used another organism, and not in the table's order.

Genes (5): AKT1 APP MAPK1 PIK3CA TP53
Column: BMRI2021-5575621.nxml--Name
Caption: and cellular tumor antigen p53 (TP53) were identified based on the number of interactions (**Table 2**)  A list of the key putative targets involved in the effects of TwHF on CVDPIK3CAAKT1APPTP53MAPK1

Paper: PMC8382521
